Gene lists read by software from the paper's tables and supplementary files (Rummagene). Names were converted to human gene symbols, whatever the organism studied; row order is not kept.

Genes (5): CYP1A2, CYP2C19, CYP2C9, CYP2D6, CYP3A4
Column: PRP2-8-e00615.nxml--Enzyme
Caption: Results from the mixed model analysis are presented in Table **2**  Linear mixed effect regression with the natural logarithm of the parent substance/metabolite ratio for the test drug metabolized by the enzyme in question as dependent variable, and body mass index (BMI; kg/m2) and time point (after vs. before) as covariates, and patient as random effect, for the 24 patients included in the study (22 patients were included for CYP2C9 and CYP2D6 because two patients who were poor metabolizers for each of these enzymes were excluded)CYP1A2Smoking aCYP2C9CYP2C19CYP2D6Inhibitor bCYP3A4

Paper: PMC7290083
